Paper: PMC4860404 (part 3 of 3)
Source: Rummagene, which extracts columns of genes from supplementary tables. Genes are given as human symbols even where the study used another organism, and not in the table's order.

Column: Table1.XLSX-zebra_DEG-Unnamed_2
Genes (290): PLCXD3, CCNB1, HABP4, FBXO15, ARPC5, PRTFDC1, ADAM8, EPX, TOP2A, PRMT7, RACGAP1, SERPINB6, DCTD, NRXN1, SMC4, PAH, ALG3, TUBB2B, CCNB2, ZP3, CALCB, PRPF31, TBPL2, TAF5L, CD63, MPEG1, HHEX, PIWIL1, ATF3, RAB5C, CCNA2, ANXA1, GEM, MELK, PGLYRP2, PON2, EPHX1, RMP64, ENO2, PRPH, ECT2, GRN, PRSS8, IRF6, CDC20, PPP1R3B, DSPP, CDH17, ADCYAP1, ATP1A1, UBE2W, TRAM2, CYP26B1, MCM4, MCM2, SCARB1, ASCL1, CRYGN, ATP1B1, PGBD4, CLDN6, FLI1, HMMR, PDYN, CTRB2, DTL, GNG2, UHRF1, NDEL1, F5, LIPH, AMY2A, CCND1, CDKN3, MTFR2, SLC5A1, CDH2, VSIR, FEZ1, ACTBL2, SNAI1, CELA1, TFAP2B, CCNA1, NIPSNAP1, F3, CSTB, GLRB, MPZL3, ATP1A3, APOE, DCTPP1, CLSPN, THAP6, LYVE1, PER3, CENPK, RHOB, DDX19B, DNAJC14, STAT3, KIF23, RAD54L, SOX14, MAT1A, BMAL2, TNNI1, ALDH1A2, SOX11, KPNA2, ASZ1, SELENOP, STAM, TDRD7, TF, CYP11A1, DDX39A, B4GALT1, MMP9, NIN, GMNN, CYP19A1, TNFAIP6, VAMP1, SHCBP1, CKMT1B, SNX12, IRF9, SGO1, ANGEL1, MCOLN3, TK1, SMC2, SPRY4, YWHAZ, KMT5B, PAQR5, CYB5B, MCEE, PLK1, CHIA, SLBP, CTHRC1, SOX4, SDCBP, ATP6V0B, CARTPT, CKAP4, CORO1A, HSD3B7, ZNF91, NRARP, MYNN, PRSS1, L1CAM, KIF11, SLC5A2, ANXA13, GDAP1, MX2, ACMSD, CCNF, PLEKHF2, MIER3, FBXO5, FNBP1L, TRH, PCOLCE2, H1-8, ID1, ERCC2, NUP155, ANXA2, DNMT1, GABRA4, ANKAR, RRM1, GTSF1, ARG2, ALG1, MFAP4, KRT3, MAP2K1, PRSS35, XRCC2, RIPOR3, ZAR1, DAZL, NFIL3, VEGFD, CLIC1, SYT4, BCAM, ARIH1, DUSP5, SLC1A4, PTPN6, PLEK, ELAVL4, TRIP13, RHOA, SOX2, BAG3, TAGLN2, MYBL2, RND3, RTN1, CPN1, MOV10L1, NUP58, APRT, UBA52, GLOD5, ISLR2, SETD9, PAICS, KIFC1, TSPAN1, FKBP7, BICDL2, CENPN, TAC1, MOS, VAMP2, INCENP, CP, SASS6, ROR2, SHH, RAB6B, NEK2, HPX, NTN1, CELA2A, PDLIM4, JUN, CAMK2A, INHBA, PDP2, TACC3, MYC, CYBA, RHOG, MED26, SLC16A9, LGALS9, TRAIP, PDX1, AMPD3, MPP1, TUBB4A, GINS3, KRT18, SLC2A12, CASP4, EOMES, KIF4A, TNNT3, OSBPL6, GATM, SLC13A1, POLR1F, OXSR1, HAO1, NDRG3, SLC25A51, DET1, VMAC, ASNS, MUS81, NKX3-2, SPOUT1, PHF23, ANKLE1, CD81, SHMT1, SLC22A6, TTK, CRHBP, MFNG, THBS3, GPM6A, LGMN, CLDN9, HNMT, S100A1, MT1F, FURIN, SPTAN1, MMP14

Column: Table1.XLSX-MRZ_common-Table_S1-4_DEG_common_among_mouse_rat_and_zebrafish_SCI_at_1_dpi
Genes (19): CP, ANXA2, MMP14, CSTB, FLI1, CLIC1, CCND1, F3, IRF9, HHEX, APRT, MPEG1, CYBA, SOX4, ARPC5, JUN, RHOA, ANXA1, GRN

Column: Table1.XLSX-Z_and_MR_opposite-Table_S1-5_DEGs_showing_opposite_differential_expression_between_zebrafish_and_mouse_rat_SCI_at_1_dpi
Genes (17): ATP1B1, TRIP13, VAMP2, CENPK, GLRB, KPNA2, MCM4, HSD3B7, RTN1, SMC4, SMC2, NRXN1, DCTPP1, FEZ1, GDAP1, GPM6A, ATP1A3

Column: Table1.XLSX-Z_unique-Table_S1-6_DEG_unique_in_zebrafish_SCI_at_1_dpi
Genes (186): DNAJC14, MX2, CALCB, CENPN, SOX2, CTRB2, DUSP5, ZP3, DSPP, BCAM, EPX, NUP58, ZNF91, SOX14, ROR2, OSBPL6, POLR1F, FKBP7, SHMT1, TFAP2B, ISLR2, FBXO15, MOS, SLC13A1, TRAIP, ANGEL1, ACMSD, CYP26B1, DDX19B, ANKAR, PRSS1, TDRD7, AMY2A, CCNB2, CCNF, ECT2, KIF4A, PDX1, TBPL2, SPTAN1, YWHAZ, CRYGN, CDH17, SPRY4, GTSF1, TAF5L, PGLYRP2, SELENOP, DAZL, NIN, UBA52, PLK1, CELA2A, RHOG, THAP6, MPZL3, CYP19A1, ARG2, CTHRC1, PON2, ACTBL2, BICDL2, PAQR5, THBS3, PRMT7, NEK2, ADAM8, ADCYAP1, VMAC, CD81, PRTFDC1, EOMES, XRCC2, PRSS35, RHOB, VEGFD, CYP11A1, KRT3, TK1, TNNT3, MTFR2, RMP64, SGO1, TAC1, ZAR1, ANKLE1, SPOUT1, DTL, ANXA13, PDP2, SLC5A1, RACGAP1, TRAM2, DCTD, HMMR, CLDN6, ALDH1A2, NTN1, ALG3, MELK, ASNS, SLC5A2, MT1F, SETD9, MYC, MED26, NKX3-2, MYNN, SLBP, B4GALT1, PRSS8, RAD54L, CASP4, INCENP, MMP9, PHF23, UBE2W, IRF6, ARIH1, SLC25A51, HAO1, RND3, TUBB4A, GLOD5, ERCC2, CLDN9, SLC1A4, ALG1, CCNA2, PPP1R3B, ATP1A1, HPX, OXSR1, SLC2A12, MFNG, NDRG3, SYT4, PAH, KMT5B, MAP2K1, ASCL1, PGBD4, RAB5C, PAICS, ATP6V0B, STAM, SNX12, SNAI1, TNFAIP6, NDEL1, MUS81, MCOLN3, MPP1, PDYN, SLC22A6, TSPAN1, MFAP4, KIF23, TNNI1, H1-8, DET1, GINS3, PTPN6, CPN1, KIFC1, UHRF1, TTK, SLC16A9, CDH2, CCNA1, CDKN3, RIPOR3, CKMT1B, MAT1A, ASZ1, CHIA, MYBL2, PIWIL1, KRT18, MIER3, PCOLCE2, LIPH, GMNN, MOV10L1, ATF3, GATM

Column: Table1.XLSX-MR_unique-Table_S1-7_DEG_unique_in_mouse_and_rat_SCI_at_1_dpi
Genes (573): SLC30A7, SATB1, JPT1, CPOX, HHATL, PEX5L, HEY1, NEK6, ELK3, RLBP1, PRSS23, SASH3, RAP2B, RPL18, TECR, LITAF, FAM120B, PPP1R3C, LAMC1, PGM2L1, LSAMP, AXL, CLDN10, TSPYL1, IL17RA, SSR1, BCAN, MLEC, NFASC, ATL1, CALB1, EBF3, PTGFRN, TRIM25, PADI2, HNRNPAB, MYO9B, TMEM176A, CLEC7A, SLC10A3, THRSP, EHD4, FOS, STEAP2, PCSK1N, PCDH8, THBS2, ACSS2, UGT8, WDR1, GCNT2, SURF4, PA2G4, VCAM1, FGF12, CHODL, TAF10, TMEM150C, SEC11A, EIF4A1, NRIP3, PPM1K, SLC6A15, HSPA1A, SLC25A24, EDEM1, CLASP2, THSD7A, LGALS1, CARD19, CIB2, MAGEE1, PRKACB, ELAVL1, IFI35, OSTF1, HAPLN4, VIM, TMEM123, GPRASP1, DTYMK, RAC2, PAMR1, SLC6A9, ELMOD1, CRTAP, ELOA, LDHB, SNAP23, CLSTN2, NT5E, SLC6A6, PTPN2, EIF1AY, EZH2, SHISA5, ZCCHC12, MAPT, ABCA1, TSPYL4, SYNCRIP, HDLBP, FAIM2, PNO1, RBM3, CX3CL1, SNCA, HEY2, GASK1B, CAPG, NPTX1, KLHL4, CTSD, CLN5, BAX, TLCD1, AHI1, RUNX1T1, DAB2, NIPA2, AHCY, ARF6, SGK1, BHLHE40, GNB1, SEC61B, LGALS3, HNRNPF, TRAM1, UGDH, GUCY1B1, IQGAP1, C11orf87, GOT1, CNDP2, GRIA3, PLCB1, PCNA, ZC3H6, DDX21, SNRPG, IFI30, PNMA8B, PYCARD, KCND2, PCLAF, LRRC4C, RARS1, SLC2A13, OMG, MEMO1, SRA1, GPD1, FBN1, SRXN1, SLC39A8, ITGB2, DGKG, CHD6, C17orf75, NSF, RAPGEF5, CDH10, TIMP2, FAM131B, CAVIN3, PTGR1, NHP2, SYT1, MGP, SH3BGRL3, RALB, NLGN1, PJA2, DUSP6, LMNA, TMEM35A, IER5, IL10RB, ARHGAP5, C1QC, VSNL1, DIXDC1, TMED9, DYNLRB2, OGN, TMOD2, IPO5, MYRIP, ABCC4, TMEM130, CNOT6L, COL4A1, PPFIBP1, HOXB6, PTPRC, PFN1, HAPLN2, PHGDH, KHDRBS3, SAR1A, C1QA, AK2, NCKAP1L, CCN2, CTSB, TSPO, TGFBI, FNBP1, EXOSC8, SEMA5A, C21orf91, VCAN, ASTN1, SLCO1C1, CCNG1, COL1A1, THBD, IL33, MT3, ADAP2, VASP, OLFML1, KLF6, ATP6V0E1, METRNL, PTPN12, PSME2, MAPRE1, SLC17A6, NNAT, PLEKHO1, CNTN1, FRMD5, DNAJC3, NDN, SAT1, ZYX, RAI14, RPLP0, TM4SF1, ZWILCH, USP33, NUP205, ZFTRAF1, CAV1, FA2H, NIPSNAP3B, PPP1R14B, LYN, TMEFF1, RAN, RAP1B, PREPL, IER3, HOXB5, CTTNBP2NL, CORO1C, CRYZL1, NRCAM, SHROOM2, CIT, SEC24D, CDKN2C, NES, TMEM176B, POR, SORT1, ID4, IER5L, CMTM3, HAP1, GAD1, RIT2, GDA, GADD45A, DNAJC6, ACTN1, CFH, RRAS2, TMEM43, COL5A2, MGAT2, S100A10, SMARCA2, IMPDH2, NAP1L5, RPL10A, MFSD1, ADAMTS1, DIPK1B, DDIT4, CD86, NIP7, PCP4, PRKCE, NOP58, RPL15, CD44, MAGI2, DGKB, DDOST, MMD2, PPP2R2B, HYCC2, SGPL1, EIF3C, TCEAL1, MAP2K3, PCDH7, FBL, LDHA, TRIM16, CALU, SDF2L1, NUS1, LIG1, ANXA7, DBP, SEC13, EIF2S1, KIF3A, TNFRSF12A, SYNPR, SLITRK1, RACK1, COTL1, MBD2, LAPTM5, DCN, HSPA4L, AKAP19, FGF13, IFITM2, SLC24A3, DNM1, EEIG2, PLPP5, SLC6A1, GRM3, OPALIN, KLHL6, CIAO2A, SF3B3, FADS1, SLC39A1, ERAP1, PANK1, TST, EGR1, LTBP1, NUDT11, CYP1B1, HTR2C, PLEKHH1, GUSB, LDB2, AHCYL1, ATIC, ATAD2, VAMP8, NALCN, ARMH4, PLK4, PDS5B, EZR, PBX3, RESP18, CDC42SE1, FCER1G, GPX1, SPOCK3, MAGI1, GABRA2, GNAI1, MCL1, FYRD1, PPP2R1B, RBBP8, PLS1, RUNDC3B, S100A11, SERP1, COL12A1, HMGB2, AKR1B1, LIMA1, HDAC1, EEF1D, PROS1, COL3A1, NFKBIE, HERC3, NAP1L3, CTU2, AIF1, C1QB, OGFRL1, PDIA6, CTNNAL1, ANKRD49, NTM, ERP44, TUBB, ARPC2, TTLL7, PCDH20, TWF1, TMEM229A, S100A4, RHPN2, NIBAN2, PSME1, RPL22, CARHSP1, BTBD3, TGM2, CNIH4, VGF, IWS1, OPCML, IL13RA1, PEG3, LY86, FGF9, ARAF, CAD, NFKBIA, LCP1, SLC4A4, TNFRSF1A, PDRG1, F13A1, GCH1, TM7SF2, PF4, HSPB1, REXO2, CHGB, P4HB, CD53, KIFC2, MAPKAPK2, TTYH1, CAMTA1, TMEM179B, BNIP2, DACT3, TSPAN7, PSIP1, AGFG1, PDPN, SOAT1, TTC3, LGALS3BP, ENPP2, SNRPB, MDFIC, PTBP1, ANO6, ARHGDIA, SALL2, NLN, NINJ1, PABPC4, FGL2, SPARCL1, NXPH1, RDH10, LMNB1, RAB3A, GPRC5B, PSMB10, CAMK2N1, ELAVL2, SRM, VAT1, S100A6, CHPT1, RND2, FN1, RET, RPSA, TMEM47, PHLPP1, DAP, SPTLC2, OSTC, ITGB1, HK2, MYT1L, SEC61A1, DLGAP1, LRRC59, GJA1, ABHD3, NME2, LPAR6, TLN1, TMEM59L, C3AR1, UAP1L1, PTTG1IP, MT1E, PDE3B, ANXA4, INA, SERPINI1, MRC1, APAF1, RFX4, ACSL5, PCDH9, RAB9B, ARPC1B, USP29, STAU2, LRRFIP1, FXYD5, USP24, FKBP5, SST, TXN, YBX1, DCUN1D4, CA14, STT3B, PLXNB2, PPP4R2, MSN, GPR85, SLC12A5, FNDC3B, LPXN, NTRK2, SLC31A1, RBMS1, PROM1, ST8SIA3, FRY, GPR37, ETS1, SKAP2, BLNK, NR3C2, GABRG1, PPP1R15A, TNFAIP8, TAGLN3, SLC22A17, MYH9, CCK, AKAP13, SPOCK2, TMOD3, EMP1, PLCB4, GMPS, TYROBP, SNX7, SLC38A1, PXN, CHSY1, ATP2B2, GMFG, GCA, GLIPR1, TP53BP2, CTSV, RHOC, SSR4, CEND1, ELOVL2

Column: Table1.XLSX-Z_specific-Table_S1-8_DEGs_specific_for_zebrafish_SCI_at_1_dpi
Genes (203): CDKN3, VMAC, MCOLN3, CENPK, SLC16A9, GMNN, PON2, ERCC2, SLC13A1, ASZ1, HPX, ZAR1, MAT1A, BICDL2, ECT2, NDEL1, RIPOR3, PRSS35, SETD9, MOS, CTHRC1, ATF3, PDP2, CHIA, ANKLE1, TUBB4A, CENPN, CLDN6, ARIH1, TRIP13, PRSS8, PPP1R3B, CCNF, OSBPL6, CCNA1, TRAIP, PTPN6, YWHAZ, CALCB, ACTBL2, SHMT1, ATP1A3, ANXA13, EOMES, MIER3, MFNG, TNNT3, MTFR2, TTK, TSPAN1, MFAP4, ACMSD, CTRB2, SLC22A6, ALG1, H1-8, UBA52, KIF4A, TBPL2, SLC1A4, INCENP, ALDH1A2, OXSR1, DTL, ANGEL1, RACGAP1, CLDN9, AMY2A, KIFC1, SYT4, HMMR, SOX14, MPZL3, KMT5B, PHF23, MOV10L1, MT1F, ROR2, ZP3, THAP6, MYBL2, SPTAN1, HSD3B7, PGBD4, TAC1, MPP1, MED26, ISLR2, PRTFDC1, MMP9, XRCC2, DCTPP1, GTSF1, UBE2W, CYP26B1, B4GALT1, PRMT7, NEK2, GINS3, ANKAR, SLBP, GLOD5, NUP58, FKBP7, ARG2, MCM4, TNFAIP6, MX2, PRSS1, NRXN1, DAZL, RMP64, LIPH, PDYN, SGO1, SMC2, PAQR5, NTN1, CCNB2, SPRY4, CD81, MYC, SLC2A12, IRF6, ALG3, GDAP1, SLC5A2, TRAM2, MUS81, GPM6A, SLC25A51, SMC4, BCAM, UHRF1, SNX12, NIN, DCTD, ADAM8, ASCL1, DUSP5, CELA2A, CCNA2, KRT18, TDRD7, NKX3-2, SNAI1, RHOG, CPN1, THBS3, DDX19B, STAM, MYNN, CYP11A1, DSPP, PGLYRP2, KPNA2, SELENOP, TAF5L, NDRG3, SOX2, POLR1F, ATP1B1, VAMP2, RAB5C, PDX1, FBXO15, GATM, HAO1, CYP19A1, SPOUT1, RHOB, ZNF91, EPX, TK1, ATP1A1, GLRB, DET1, CKMT1B, CDH17, KIF23, CRYGN, MAP2K1, PLK1, DNAJC14, RTN1, PCOLCE2, TFAP2B, TNNI1, CDH2, SLC5A1, VEGFD, ADCYAP1, CASP4, PAH, RND3, RAD54L, ASNS, KRT3, PIWIL1, MELK, ATP6V0B, PAICS, FEZ1

Column: Table1.XLSX-MR_specific-Table_S1-9_DEGspecific_for_mouse_rat_SCI_at_1_dpi
Genes (570): NUP205, LPAR6, HTR2C, SLC25A24, REXO2, RBMS1, VAMP2, NRIP3, PLK4, FBL, PREPL, ENPP2, HAP1, SYNPR, RBM3, CHD6, IER5, NHP2, FOS, SURF4, PDS5B, NAP1L3, IL10RB, ATAD2, DNM1, ADAP2, TLN1, DCUN1D4, FAM131B, GPR37, ARMH4, CLASP2, SERPINI1, ELAVL1, ZWILCH, MFSD1, PXN, SGPL1, TTYH1, FKBP5, ATP1B1, THBD, TST, JPT1, NR3C2, SYNCRIP, IFITM2, HERC3, GAD1, CIAO2A, SLC17A6, HSPA4L, DDIT4, EIF2S1, RAC2, VIM, GRM3, SDF2L1, GPD1, AKAP13, AK2, ABCA1, GNB1, FBN1, CHODL, VCAN, SERP1, RLBP1, TMEM35A, RHOC, ATP1A3, TNFAIP8, PTBP1, NCKAP1L, PTPRC, MAGEE1, GPRASP1, MT1E, EDEM1, FA2H, EGR1, LIMA1, UGT8, RAN, PLEKHO1, MAGI1, NLN, NNAT, THSD7A, CDH10, ERP44, AKR1B1, ERAP1, PPP1R14B, ATIC, MAPT, TM7SF2, PTPN12, TUBB, LMNA, GJA1, ELK3, ANO6, THRSP, PTGR1, EZR, GPX1, PDIA6, BCAN, TMEM229A, HOXB6, SLC6A15, RAP1B, HMGB2, LAMC1, MBD2, THBS2, C21orf91, SLC2A13, FGF13, SLC12A5, SMC2, STT3B, MDFIC, P4HB, MRC1, SEC11A, DGKG, NRXN1, PLEKHH1, SAR1A, NTM, SALL2, YBX1, SPARCL1, DUSP6, DCN, CDKN2C, SPTLC2, CAD, COL4A1, PDPN, ADAMTS1, COTL1, COL12A1, TWF1, SOAT1, OMG, ARPC1B, C1QB, NES, PCDH8, NIPA2, CNTN1, COL5A2, ANKRD49, ZCCHC12, C11orf87, LPXN, ACSS2, GABRA2, OPCML, PCDH20, CLSTN2, RAP2B, GMPS, VSNL1, TMEM43, BHLHE40, PCNA, OPALIN, CCK, MMD2, SPOCK3, FXYD5, S100A4, CORO1C, MCM4, PRSS23, RPLP0, SMARCA2, FGF12, FN1, NXPH1, HYCC2, C17orf75, FAM120B, FRMD5, S100A10, KLHL6, PA2G4, RTN1, SAT1, TMOD3, CTSB, IFI35, PABPC4, SEC61B, AHI1, PLPP5, TSPYL1, PDE3B, KIFC2, DNAJC6, F13A1, AHCYL1, GRIA3, PTTG1IP, PNMA8B, MGAT2, SYT1, S100A6, LDHB, GPM6A, NTRK2, BTBD3, LGALS3, VAT1, NINJ1, PTPN2, METRNL, CHSY1, GLRB, RAB3A, FADS1, NOP58, HEY1, SNAP23, AKAP19, PGM2L1, EHD4, HSPA1A, PEG3, WDR1, SLC6A1, CD44, TGM2, GUSB, DIPK1B, MAGI2, CENPK, SRM, IL17RA, RPL22, TNFRSF12A, IL13RA1, RFX4, SNRPB, USP33, PCP4, IL33, GPRC5B, ZYX, BAX, DGKB, GCA, CARD19, RRAS2, SLC10A3, RPL18, SPOCK2, TMEM59L, NDN, PROM1, NUDT11, HDLBP, CEND1, GPR85, MAPKAPK2, LMNB1, ARF6, LRRC59, GOT1, PLXNB2, SLC39A8, SLC38A1, NIP7, DCTPP1, ZC3H6, CTTNBP2NL, DDOST, PPP1R15A, PROS1, SH3BGRL3, PADI2, PRKACB, EIF4A1, IWS1, NT5E, PLCB1, CALB1, PNO1, NFKBIA, APAF1, SNRPG, LRRC4C, LCP1, KIF3A, FGL2, SGK1, INA, LRRFIP1, TMEM176B, ELOA, SLC39A1, ELAVL2, ELMOD1, SLC4A4, EIF1AY, IPO5, SLC6A9, FGF9, GLIPR1, PSME1, CNDP2, TSPAN7, PPFIBP1, PSME2, CD86, TMEFF1, IER3, RARS1, MYH9, DAP, MAPRE1, FCER1G, SNCA, COL3A1, CTU2, MEMO1, FNBP1, HK2, TMEM130, NPTX1, FRY, CFH, GASK1B, ATP2B2, HDAC1, SORT1, LTBP1, RPSA, TMEM123, GNAI1, RIT2, PSIP1, TMEM150C, LY86, PCDH7, ITGB2, CCNG1, RND2, CCN2, SNX7, TRIP13, C3AR1, PTGFRN, LITAF, EMP1, SRA1, RAPGEF5, S100A11, TP53BP2, ARPC2, PHLPP1, NME2, RALB, TAF10, EZH2, TTLL7, TRIM25, GDA, SSR1, PPP2R1B, CAMK2N1, PANK1, PCSK1N, PAMR1, MSN, PCDH9, GDAP1, CLDN10, DTYMK, SEC13, MYRIP, ZFTRAF1, SLC24A3, IER5L, CRTAP, KCND2, LGALS3BP, IQGAP1, RUNDC3B, PPP2R2B, SHROOM2, PHGDH, GCNT2, LAPTM5, HEY2, CDC42SE1, CMTM3, HAPLN4, ASTN1, KHDRBS3, HHATL, TYROBP, CIB2, TSPYL4, SSR4, SHISA5, CNIH4, MLEC, UGDH, CARHSP1, SASH3, ABHD3, RAB9B, AXL, ITGB1, MYT1L, TMEM176A, MYO9B, CD53, TNFRSF1A, HNRNPAB, CHGB, NIBAN2, MAP2K3, LSAMP, TMEM179B, DNAJC3, RACK1, HOXB5, BNIP2, SLC6A6, SATB1, NEK6, GADD45A, ATL1, RAI14, ANXA7, GMFG, SEC24D, CAV1, LDB2, GABRG1, SLCO1C1, SST, SRXN1, ABCC4, RESP18, NALCN, NAP1L5, ARHGAP5, IMPDH2, PF4, RPL15, RBBP8, KLF6, RPL10A, ACTN1, ID4, OLFML1, CTSV, RUNX1T1, PJA2, LDHA, PPM1K, FAIM2, OSTF1, SLC30A7, EBF3, PRKCE, AGFG1, LIG1, ELOVL2, TSPO, FNDC3B, CA14, DACT3, TAGLN3, SF3B3, AIF1, TLCD1, GUCY1B1, CTSD, CLN5, UAP1L1, STAU2, MCL1, SEMA5A, CPOX, ANXA4, POR, C1QA, DIXDC1, CAMTA1, TM4SF1, USP24, RDH10, PBX3, DBP, CYP1B1, ARAF, ST8SIA3, NIPSNAP3B, TTC3, EEF1D, BLNK, USP29, CAPG, PCLAF, TXN, ATP6V0E1, TMEM47, CRYZL1, DAB2, SLITRK1, SMC4, NLGN1, LYN, TGFBI, CIT, TRAM1, PPP1R3C, DYNLRB2, VGF, TCEAL1, GCH1, SEC61A1, TMED9, STEAP2, SLC31A1, ARHGDIA, LGALS1, NSF, KLHL4, AHCY, VAMP8, CX3CL1, CALU, SKAP2, VASP, HNRNPF, FEZ1, EIF3C, FYRD1, DDX21, PLS1, ACSL5, HSPB1, C1QC, IFI30, PYCARD, DLGAP1, CHPT1, CLEC7A, CAVIN3, KPNA2, TECR, OSTC, NFKBIE, EXOSC8, PLCB4, HSD3B7, MGP, ETS1, SLC22A17, PFN1, PSMB10

Column: Table5.XLSX-Z_1dpi-Table_S5-1_DEG_specific_for_zebrafish_SCI_at_1_dpi_potentially_regulated_by_at_least_two_of_e2f4_tfdp1_and_foxm1
Caption: SCI potentially regulated by at least two TFs among e2f4, tfdp1 and foxm1 (Tables **S5-1**)  DEGs specific for zebrafish or mouse/rat SCI potentially regulated by TFs. S5-1 DEGs specific for zebrafish SCI at 1 dpi potentially regulated by at least two of e2f4, tfdp1, and foxm1; S5-2, DEGs specific for zebrafish SCI at 3 dpi potentially regulated by at least two of e2f4, tfdp1, and foxm1; S5-3, DEGs specific for mouse/rat SCI at 1 dpi potentially regulated by Nfic and Tead4; S5-4, DEGs specific for mouse/rat SCI at 3 dpi potentially regulated by Nfic and Tead4  Click here for additional data file
Genes (41): TTK, KIF4A, CCNB2, GINS3, ECT2, DTL, KPNA2, MELK, MUS81, RAD54L, MCM4, RACGAP1, FBXO15, CDKN3, PAICS, INCENP, SPRY4, OXSR1, CCNF, CENPK, SGO1, GMNN, PTPN6, TK1, PLK1, CCNA2, HMMR, SMC4, NEK2, PRSS8, KIFC1, KIF23, ATF3, NUP58, SMC2, SLBP, XRCC2, TRAIP, MYC, UHRF1, CENPN

Column: Table5.XLSX-Z_3dpi-Table_S5-2_DEG_specific_for_zebrafish_SCI_at_3_dpi_potentially_regulated_by_at_least_two_of_e2f4_tfdp1_and_foxm1
Genes (41): PCNA, KIF23, SLBP, GINS3, NUP58, MCM4, NEK2, GTF2A1, ECT2, POLD1, CENPN, YWHAQ, MYC, CCNA2, TYMS, TRAIP, PDIA4, USP1, TK1, ALDOA, PPP1R7, FBXO15, KIFC1, HSPD1, DTL, CASP2, CENPK, CCNB2, HSP90B1, SNRPD3, MIS12, MEIG1, CCNB1, MELK, MUS81, RFC5, GLRX5, PLK1, LFNG, XRCC3, HPF1

Column: Table5.XLSX-MR_1dpi-Table_S5-3_DEG_specific_for_mouse_rat_SCI_at_1_dpi_potentially_regulated_by_Nfic_and_Tead4
Genes (31): ITGB2, LGALS1, TRIM25, ZYX, PLEKHO1, INA, BHLHE40, COTL1, DAP, CD44, TGM2, TNFRSF12A, PXN, IER3, DGKB, RAPGEF5, MAP2K3, RUNX1T1, NEK6, TGFBI, CCN2, CORO1C, GADD45A, S100A10, PADI2, CAV1, AXL, NT5E, LTBP1, PPP2R2B, VIM

Column: Table5.XLSX-MR_3dpi-Table_S5-4_DEG_specific_for_mouse_rat_SCI_at_3_dpi_potentially_regulated_by_Nfic_and_Tead4
Genes (25): GADD45A, NIBAN2, DDAH1, TNFRSF12A, AXL, ITGB2, CCN2, TXNRD1, RAPGEF5, SLC7A11, S100A10, PADI2, RUNX1T1, CAPN2, TGFBI, NEK6, DGKB, NT5E, KLF6, IER3, RAD23B, MAP2K3, TRIM2, TGM2, FNDC3B
